Paper: PMC7728780
Source: Rummagene, which extracts columns of genes from supplementary tables. Genes are given as human symbols even where the study used another organism, and not in the table's order.

Column: 41598_2020_Article_78351.nxml--Gene_ID
Caption: h group (e.g., integrin alpha-V, myosin regulatory light chain sqh and mitogen-activated protein kinase 1**4**)  Log2 fold change of differentially expressed proteins of interest in 33 ppt groupsALDH2OATFTCDECHM3HIDHFAHD1AASSARLZSAHH3TRXR3KAT3LDHGSTM3CATADHE3
Genes (8): AASS, ALDH2, KYAT3, FTCD, OAT, TXNRD3, GSTM3, FAHD1
